Paper: PMC11974211
Gene lists read by software from the paper's tables and supplementary files (Rummagene). Names were converted to human gene symbols, whatever the organism studied; row order is not kept.

Column: 12014_2025_Article_9532.nxml-Table_2-Protein_name
Genes (6): PFN1, APOB, APOA4, PLA2G7, CD14, IGFBP2

Column: 12014_2025_9532_MOESM5_ESM.xlsx-80_Pro_Sum_Nor-Genes
Genes (347): S100A8, RNASE2, GTF3A, CLEC3B, C8G, LAMP2, ICAM1, SERPINA10, SELL, SERPINA11, PROZ, TXN, CA1, CFHR4, FUCA2, CLU, C3, CFHR1, C1QC, SPARC, APCS, AGT, APOC3, CAT, TBC1D4, IGLL5, GSN, KRT10, CHL1, C4A, SERPINA6, TBC1D2, SERPIND1, CDH13, KPRP, MARCO, GNPTG, CNDP1, DAG1, GP1BA, PF4, MASP2, F9, DKK3, PLXDC2, ATRN, DBH, ENG, INHBC, LCAT, C6, KPLCE, ADAMTSL4, GPX3, SERPINA7, FGA, APOA1, ALCAM, APOF, LGALS3BP, MAN1C1, VCAM1, FGL1, MINPP1, SHBG, CFAP47, IGFALS, AZGP1, HP, ITIH1, PCOLCE, PLTP, OLFM1, OGN, IGF2, PON1, VTN, GGH, TF, MED23, FCN2, MRC1, DSG1, SCN9A, KRT13, ROBO4, ANPEP, FGG, MGP, RFWD3, TUT4, SOD3, APOM, FAM161B, CFP, VASN, PTPRJ, PVR, PLG, JCHAIN, KNG1, SERPINA3, CFI, F5, GLIPR2, S100A4, CFB, C5, MASP1, PTGDS, BNC2, SERPINA1, CRTAC1, C1R, ITIH4, APOL1, FLG2, MSN, LDHB, TNXB, CFH, C1orf56, MST1, ALG13, NRP1, SERPING1, APOC1, ACTBL2, F2, CFHR5, C4BPA, HBB, C2, PRDX2, COLEC11, CHI3L1, COMP, ADAMTS13, ORM1, KRT2, BRME1, GPLD1, CRISP3, PPIA, TGFBI, COL6A3, TFRC, THBS4, FCGR2A, SERPINA5, PROC, SPATA22, PROCR, LYZ, EFEMP1, KRT78, HABP2, PCYOX1, PPBP, IGFBP5, CP, APMAP, LCP1, APOA2, F11, DSG2, FETUB, BAHCC1, PFN1, HGFAC, IGFBP7, PSAP, IGFBP4, CD5L, RAB3GAP1, DLST, MB, RARRES2, ZNF487, ANTXR2, CFD, F10, F7, MBL2, CTBS, C7, CD163, S100A9, REG1A, OAF, C4BPB, SAA1, ITIH2, HSP90B1, SPARCL1, INPP5D, FCGR3B, THBS1, NCAM1, C8B, ROCK2, CST6, APOB, CD44, C1RL, LUM, C9, FBLN1, CD14, CFHR2, RNASE1, DPP4, ADIPOQ, APOA4, PTPRG, HRNR, ALDOB, IGF1, FCN3, LBP, SERPINC1, FCGR3A, C1S, GAPDH, KLKB1, CST3, IL1RAP, KRT16, SPP2, HSPG2, C1QB, CCL14, SELENOP, B2M, KRT1, FN1, C1QA, FGB, GC, DEPDC7, IGFBP2, TMPRSS6, ECM1, AMBP, SSC5D, LPA, NAGLU, FCGBP, COLEC10, RBP4, KRT9, PGLYRP2, PROS1, IGFBP6, NOP16, SERPINA4, CRP, CTSZ, APOH, FBLN5, CPN1, SAA4, ANG, HSPA5, CD59, C8A, MAN1A1, WDR87, PI16, NCAM2, TIMP1, CHMP4A, HBA1, PDGFRB, CETP, KRT14, PLA2G7, BTD, HRG, BCHE, CSF1R, F13A1, EFCAB6, ALDOA, ZNF534, AHSG, LPIN3, PRG4, ICOSLG, F12, MMRN1, HYI, SETX, SERPINF2, TNC, LRG1, MCAM, VCL, IGFBP3, PZP, HPR, ORM2, LYVE1, PEPD, BST1, DSC1, A2M, DPEP2, COL18A1, LRP1, CDH5, PCSK9, APOC2, HPX, CPB2, SRGN, COL1A1, VWF, ALB, AOC3, APOC4, PON3, QSOX1, F13B, KRT5, DCD, TTR, ABI3BP, VNN1, ENPP2, ITIH3, CPN2, A1BG, RNASE4, APOD, ICAM2, APOE, B4GALT1, C4B, SPG11, PEBP4, AFM, CNTN1, DSP, MORN2, CHD4, SERPINF1
